Paper: PMC11368688 (part 34 of 34)
Source: Rummagene, which extracts columns of genes from supplementary tables. Genes are given as human symbols even where the study used another organism, and not in the table's order.

Column: mmc3.xlsx-RPE_subcellular_localisation-Unnamed_2372
Genes (5): ACTR1A DCTN2 GNAI1 NUP153 SLC35B2

Column: mmc3.xlsx-RPE_subcellular_localisation-Unnamed_2373
Genes (5): COX7A2 COXFA4L2 EPB41L3 OTUB1 STMN1

Column: mmc3.xlsx-RPE_subcellular_localisation-Unnamed_2374
Genes (5): ATP1A3 CNP COL11A1 ERLIN1 YIF1B

Column: mmc3.xlsx-RPE_subcellular_localisation-Unnamed_2375
Genes (5): JUP MCCC2 PDCD6IP SLC30A7 USO1

Column: mmc3.xlsx-RPE_subcellular_localisation-Unnamed_2376
Genes (5): AP1S2 CNN3 DPYSL3 MBD3 PC

Column: mmc3.xlsx-RPE_subcellular_localisation-Unnamed_2377
Genes (5): ABCD3 CTSV FKBP7 NIT2 PPA2

Column: mmc3.xlsx-RPE_subcellular_localisation-Unnamed_2378
Genes (5): FHL1 NSDHL PRELP RRP12 STXBP2

Column: mmc3.xlsx-RPE_subcellular_localisation-Unnamed_2379
Genes (5): PSPC1 RCOR3 SLC25A10 SYNPO TMED5

Column: mmc3.xlsx-RPE_subcellular_localisation-Unnamed_2380
Genes (5): ABCA2 ACTN1 GBP1 INPP5K RPL18

Column: mmc3.xlsx-RPE_subcellular_localisation-Unnamed_2381
Genes (5): CNTN1 CTNNB1 GOT1 SERPINA1 ZNF207

Column: mmc3.xlsx-RPE_subcellular_localisation-Unnamed_2382
Genes (5): GOLGA2 H1-0 HSPA2 LMBRD1 NUP37

Column: mmc3.xlsx-RPE_subcellular_localisation-Unnamed_2383
Genes (5): ARID1B CTBS DNM1L PRKCD SLC2A1

Column: mmc3.xlsx-RPE_subcellular_localisation-Unnamed_2384
Genes (5): BAG2 FDXR KRT8 KRT80 PTMA

Column: mmc3.xlsx-RPE_subcellular_localisation-Unnamed_2385
Genes (5): DDX46 FBLN5 FUBP1 TGFB1I1 TWF1

Column: mmc3.xlsx-RPE_subcellular_localisation-Unnamed_2386
Genes (5): ACADM ALDH6A1 CAMSAP3 SIN3A TPM4

Column: mmc3.xlsx-RPE_subcellular_localisation-Unnamed_2387
Genes (5): BCKDK EPB41 PPP4R3A PSMA7 TRA2B

Column: mmc3.xlsx-RPE_subcellular_localisation-Unnamed_2388
Genes (5): CPSF7 DAAM1 ERH NDUFA5 PGAM1

Column: mmc3.xlsx-RPE_subcellular_localisation-Unnamed_2389
Genes (5): ALDOA HNRNPC PGM1 SLC35F6 VAPB

Column: mmc3.xlsx-RPE_subcellular_localisation-Unnamed_2390
Genes (5): DBNL GNAS KTN1 NUMB PFKM

Column: mmc3.xlsx-RPE_subcellular_localisation-Unnamed_2391
Genes (5): ALDH3A2 ANP32A MVP SMARCA1 SRP54

Column: mmc3.xlsx-RPE_subcellular_localisation-Unnamed_2392
Genes (5): CHCHD2 ISCA2 PLPP3 PPP2R5D RPL21

Column: mmc3.xlsx-RPE_subcellular_localisation-Unnamed_2393
Genes (5): ANXA2 DHCR24 ERO1A RPL37A SRSF5

Column: mmc3.xlsx-RPE_subcellular_localisation-Unnamed_2394
Genes (5): CAST CDC5L GPX4 RBM15B SRPRB

Column: mmc3.xlsx-RPE_subcellular_localisation-Unnamed_2395
Genes (5): COA7 COX4I1 MAGI2 NSFL1C YWHAZ

Column: mmc3.xlsx-RPE_subcellular_localisation-Unnamed_2396
Genes (5): ADNP ETFB HSP90AB1 NUP88 U2SURP

Column: mmc3.xlsx-RPE_subcellular_localisation-Unnamed_2397
Genes (5): ANKFY1 DDX39B DPP7 NDUFV3 PARK7

Column: mmc3.xlsx-RPE_subcellular_localisation-Unnamed_2398
Genes (5): ACBD5 DPM1 GTF2I NDUFA6 TAP1

Column: mmc3.xlsx-RPE_subcellular_localisation-Unnamed_2399
Genes (5): AGPAT2 CRKL GFM1 MYH11 PRPF8

Column: mmc3.xlsx-RPE_subcellular_localisation-Unnamed_2400
Genes (5): ANXA6 PGM5 PMPCA SUCLG2 VEZF1

Column: mmc3.xlsx-RPE_subcellular_localisation-Unnamed_2401
Genes (5): AK5 ANP32E EPS15 HLA-A NUDT5

Column: mmc3.xlsx-RPE_subcellular_localisation-Unnamed_2402
Genes (5): POR RPS8 SARDH SEC22B THRAP3

Column: mmc3.xlsx-RPE_subcellular_localisation-Unnamed_2403
Genes (5): ABHD14B CMPK1 HNRNPA2B1 RPL26 TMEM106B

Column: mmc3.xlsx-RPE_subcellular_localisation-Unnamed_2404
Genes (5): ARFGEF2 FN1 ILK SLC16A3 ZMYND8

Column: mmc3.xlsx-RPE_subcellular_localisation-Unnamed_2405
Genes (5): CDK11B DDX17 PIP4K2C SRSF10 SURF4

Column: mmc3.xlsx-RPE_subcellular_localisation-Unnamed_2406
Genes (5): DDX42 FLNB GPAA1 GTF3C5 SMU1

Column: mmc3.xlsx-RPE_subcellular_localisation-Unnamed_2407
Genes (5): GHITM PAFAH1B1 RPL27 TFAM WARS1

Column: mmc3.xlsx-RPE_subcellular_localisation-Unnamed_2408
Genes (5): GALK1 GTF3C4 HSD17B4 MPST SYT17

Column: mmc3.xlsx-RPE_subcellular_localisation-Unnamed_2409
Genes (5): AGK DEK EXOSC2 PDK2 PRKCSH

Column: mmc3.xlsx-RPE_subcellular_localisation-Unnamed_2410
Genes (5): ALYREF COL18A1 ERMN LSM4 POLR1C

Column: mmc3.xlsx-RPE_subcellular_localisation-Unnamed_2411
Genes (5): ASS1 DHCR7 LRPAP1 PLAA SUPT5H

Column: mmc3.xlsx-RPE_subcellular_localisation-Unnamed_2412
Genes (5): DDX41 HAGH MYH14 PRPS1 TBCD

Column: mmc3.xlsx-RPE_subcellular_localisation-Unnamed_2413
Genes (5): AKAP8L EMG1 MACROH2A1 SH3GLB2 SORBS2

Column: mmc3.xlsx-RPE_subcellular_localisation-Unnamed_2414
Genes (5): MTX3 PLEKHA7 PPCS PTK2B SLC35E1

Column: mmc3.xlsx-RPE_subcellular_localisation-Unnamed_2415
Genes (5): NFIX NUP62 PLRG1 SET TNFRSF14

Column: mmc3.xlsx-RPE_subcellular_localisation-Unnamed_2416
Genes (5): LSS SLC17A5 SPTAN1 SRP19 SUGP2

Column: mmc3.xlsx-RPE_subcellular_localisation-Unnamed_2417
Genes (5): CNPY3 MBP PALLD PDLIM7 SARS2

Column: mmc3.xlsx-RPE_subcellular_localisation-Unnamed_2418
Genes (5): ERBIN PLS3 RNASE1 SNRNP70 YWHAB

Column: mmc3.xlsx-RPE_subcellular_localisation-Unnamed_2419
Genes (5): ADD3 CDKN2AIP H6PD NDUFS5 TM9SF4

Column: mmc3.xlsx-RPE_subcellular_localisation-Unnamed_2420
Genes (5): CSTF2 DNAJC3 GTF3C1 KHSRP RAI14

Column: mmc3.xlsx-RPE_subcellular_localisation-Unnamed_2421
Genes (5): DDT FDPS RER1 SF3A3 SPCS3

Column: mmc3.xlsx-RPE_subcellular_localisation-Unnamed_2422
Genes (5): AK1 CAMK2A HNRNPH1 RPL30 SLC37A4

Column: mmc3.xlsx-RPE_subcellular_localisation-Unnamed_2423
Genes (5): ADPRS CST3 H3-7 HVCN1 MPP2

Column: mmc3.xlsx-RPE_subcellular_localisation-Unnamed_2424
Genes (5): DGLUCY GOLGA4 MOCS1 NAGK PPME1

Column: mmc3.xlsx-RPE_subcellular_localisation-Unnamed_2425
Genes (5): CACNA2D1 GSTP1 PPA1 STIM1 UBR5

Column: mmc3.xlsx-RPE_subcellular_localisation-Unnamed_2427
Genes (5): HDAC2 IGF2R LCMT1 MTHFD1L STXBP1

Column: mmc3.xlsx-RPE_subcellular_localisation-Unnamed_2428
Genes (5): ALKBH5 NIBAN2 POLR2E SCRIB UQCRB

Column: mmc3.xlsx-RPE_subcellular_localisation-Unnamed_2429
Genes (5): ABCC1 API5 CHD4 PGK1 RAB18

Column: mmc3.xlsx-RPE_subcellular_localisation-Unnamed_2430
Genes (5): CAPN1 CAVIN1 CYP1B1 GLO1 IFITM3

Column: mmc3.xlsx-RPE_subcellular_localisation-Unnamed_2431
Genes (5): AIFM2 DCTD SEH1L SPTBN2 YARS1

Column: mmc3.xlsx-RPE_subcellular_localisation-Unnamed_2432
Genes (5): ANK2 CFL1 DDX3X EHD1 HDAC1

Column: mmc3.xlsx-RPE_subcellular_localisation-Unnamed_2433
Genes (5): CKAP5 CLTC DYNLRB1 SCAI SIRPA

Column: mmc3.xlsx-RPE_subcellular_localisation-Unnamed_2435
Genes (5): GFPT1 KDM1A PEF1 RNH1 ZMYM2

Column: mmc3.xlsx-RPE_subcellular_localisation-Unnamed_2436
Genes (5): ARGLU1 ERGIC3 PUF60 SH3GLB1 SRSF3

Column: mmc3.xlsx-RPE_subcellular_localisation-Unnamed_2437
Genes (5): COLEC12 FXR1 NCAM1 NDUFA8 SERPINH1

Column: mmc3.xlsx-RPE_subcellular_localisation-Unnamed_2438
Genes (5): ADO AP1B1 HYOU1 PAFAH1B2 UBAC2

Column: mmc3.xlsx-RPE_subcellular_localisation-Unnamed_2439
Genes (5): POLR2A RAD23B SNU13 SRSF4 TOR1AIP1

Column: mmc3.xlsx-RPE_subcellular_localisation-Unnamed_2440
Genes (5): CELF1 IQSEC1 RCC1 SUN1 TMCC2

Column: mmc3.xlsx-RPE_subcellular_localisation-Unnamed_2441
Genes (5): NCOR2 NXF1 RAB14 RCC1L SYNE2

Column: mmc3.xlsx-RPE_subcellular_localisation-Unnamed_2442
Genes (5): CISD1 CYB5R2 SRRT TES TRIOBP

Column: mmc3.xlsx-RPE_subcellular_localisation-Unnamed_2443
Genes (5): DES DHRS3 ENO2 TFIP11 TPM1

Column: mmc3.xlsx-RPE_subcellular_localisation-Unnamed_2444
Genes (5): ATP6V1G1 FDFT1 IFI30 MDH1 ZC3HC1

Column: mmc3.xlsx-RPE_subcellular_localisation-Unnamed_2445
Genes (5): HNRNPAB P4HA2 PGAM5 PRODH ROMO1

Column: mmc3.xlsx-RPE_subcellular_localisation-Unnamed_2446
Genes (5): KIF2A NFS1 SNX12 WTAP ZC3H11A

Column: mmc3.xlsx-RPE_subcellular_localisation-Unnamed_2447
Genes (5): CDK5RAP3 KDSR OGDHL PTGES3 WDR5

Column: mmc3.xlsx-RPE_subcellular_localisation-Unnamed_2448
Genes (5): ELAVL1 LPP PRPF4 STIP1 ZCCHC8

Column: mmc3.xlsx-RPE_subcellular_localisation-Unnamed_2449
Genes (5): DLG3 ELN FKBP9 PCSK6 TAPT1

Column: mmc3.xlsx-RPE_subcellular_localisation-Unnamed_2450
Genes (5): AP2B1 CHERP CLIC4 EDC4 SAR1B

Column: mmc3.xlsx-RPE_subcellular_localisation-Unnamed_2451
Genes (5): AP2A1 HMGCL MARK2 ME3 NR2C2

Column: mmc3.xlsx-RPE_subcellular_localisation-Unnamed_2452
Genes (5): HNRNPDL HNRNPR KIRREL1 NUCB1 PCDH7

Column: mmc3.xlsx-RPE_subcellular_localisation-Unnamed_2453
Genes (5): FNDC3A MYO7A MYOF RBM26 RING1

Column: mmc3.xlsx-RPE_subcellular_localisation-Unnamed_2454
Genes (5): CAND1 HSPG2 PRPF40A SEMA3B XRCC6

Column: mmc3.xlsx-RPE_subcellular_localisation-Unnamed_2455
Genes (5): DAG1 NUP214 SERPINB6 SMPD4 TAP2

Column: mmc3.xlsx-RPE_subcellular_localisation-Unnamed_2456
Genes (5): ATP6V1H EPPK1 HTATSF1 NCBP1 SSB

Column: mmc3.xlsx-RPE_subcellular_localisation-Unnamed_2457
Genes (5): C2CD5 CPSF1 FBP2 FHL2 GTF3C2

Column: mmc3.xlsx-RPE_subcellular_localisation-Unnamed_2458
Genes (5): BCAT1 MYO1C PADI2 RPL31 WASHC4

Column: mmc3.xlsx-RPE_subcellular_localisation-Unnamed_2459
Genes (5): CELF2 CERS1 PTPRF RBM4 SDHB
